Paper: PMC13799537
Gene lists read by software from the paper's tables and supplementary files (Rummagene). Names were converted to human gene symbols, whatever the organism studied; row order is not kept.

Column: v1.xml-Table_1-Domains
Genes (26): ACY3, CLSTN2, COMT, ENO3, EPHB2, FHIP2A, GCKR, GDF9, GDI1, GMFB, HOXD4, IGFBP2, KAT2A, NAIF1, NDUFB6, NTNG1, NXPH1, PLAT, ROR2, S100A7, SULT1C2, TFF2, TNFRSF1B, TPMT, TRIL, TUFT1

Column: v1.xml-Table_2-Hub
Genes (30): CD209, COMT, CXCL11, DDC, FCGR3A, GZMA, H2BC21, HGF, IFNA6, IFNG, IL17A, IL23A, IMPA1, ISG15, MIOX, MUC1, PDCD1LG2, SQSTM1, TLR3, TNFRSF1B, TPMT, UBB, UBE2L3, UBE2N, UBE2R2, UBE2V1, UCHL1, UGT2B15, USP12, WDR48
